Paper: PMC2984587
Source: Rummagene, which extracts columns of genes from supplementary tables. Genes are given as human symbols even where the study used another organism, and not in the table's order.

Column: 1471-2105-11-495.nxml--mutated_gene
Caption: gene co-occurs with the up-regulation (positive) or down-regulation (negative) of another gene. Among the 2**4**  Associations with gene mutationsCDKN2ATP53PIK3CAPTENKRASAPC
Genes (6): APC CDKN2A TP53 PIK3CA PTEN KRAS
